Paper: PMC11275082
Source: Rummagene, which extracts columns of genes from supplementary tables. Genes are given as human symbols even where the study used another organism, and not in the table's order.

Column: cancers-16-02556.nxml-Table_2-Unnamed_0
Genes (5): VEGFA, IL6, CCL2, FGF2, CXCL5
